Paper: PMC8145441 (part 2 of 4)
Gene lists read by software from the paper's tables and supplementary files (Rummagene). Names were converted to human gene symbols, whatever the organism studied; row order is not kept.

Column: REVISED_Supplementary_Table_2_light.xlsx-b_MSS_MSNS_5mC-Gene
Genes (1316): AADACL3, AAK1, ABCC1, ABCC2, ABHD15, ABHD2, ABHD5, ABI3, ABR, ACAD10, ACOT11, ACOT7, ACOX2, ACOXL, ACP5, ACSF3, ACSL6, ACSS3, ACTN1, ACVR1B, ACYP2, ADA, ADA2, ADAM12, ADAMTS15, ADAMTSL4, ADAP1, ADARB1, ADARB2, ADCY5, ADCY7, ADD1, ADGRF5, ADORA3, ADPRS, AGPAT1, AGRN, AGRP, AHNAK, AHRR, AIFM1, AK1, AKAP13, AKR1C1, AKT1, AKT2, ALDH16A1, ALDH1A2, ALDOA, ALOX12B, ALOX5, ALPL, ALYREF, AMOTL1, AMPD2, ANAPC15, ANKFY1, ANKMY2, ANKRD11, ANKRD40CL, ANKRD42, ANKS1A, ANO1, ANO6, ANO9, ANTXR1, ANXA1, AOAH, AOC2, AOC3, APOL4, ARAP3, ARHGAP22, ARHGAP24, ARHGAP26, ARHGAP27, ARHGAP6, ARHGAP9, ARHGEF10L, ARHGEF18, ARHGEF7, ARID3A, ARID5B, ARL5C, ARL8B, ARMC2, ARMCX1, ARMH3, ARPC1B, ARRDC4, ARSG, AS3MT, ASAP1, ASAP3, ASB1, ASH2L, ASIC3, ASL, ASPH, ATF6B, ATG14, ATG2A, ATG7, ATN1, ATP11A, ATP13A2, ATP13A3, ATP2B4, ATP2C2, ATP6V0A1, ATP6V0E1, ATP6V1B2, ATP6V1C1, ATP8B1, ATP8B4, ATPAF2, ATXN7, AUNIP, AUTS2, B3GNT7, B3GNT8, BABAM2, BAG6, BAIAP2L1, BAIAP3, BANP, BAP1, BARHL2, BBS9, BCAR1, BCAR3, BCL2, BECN1, BEST1, BHLHA9, BICDL1, BID, BIK, BLM, BMPR1A, BRD1, BRI3, BRICD5, BRINP2, BSG, BTBD10, BUD31, C10orf71, C11orf42, C16orf89, C19orf38, C1orf52, C5AR1, C6orf136, C8A, C9orf50, CAB39, CABLES1, CACNA1B, CALHM2, CAMK2A, CAMK2G, CAMKK1, CAPN2, CAPZB, CARMIL1, CARS1, CARS2, CASK, CASP2, CASP6, CASZ1, CBFB, CCDC106, CCDC13, CCDC17, CCDC40, CCDC57, CCDC6, CCDC88B, CCDC9, CCDC93, CCDC97, CCL24, CCN5, CCNI2, CCNJ, CCNY, CCR1, CCR2, CCR5, CCSER2, CD2, CD226, CD300E, CD40, CD44, CD47, CD5L, CD80, CD84, CDC16, CDCP1, CDH22, CDH23, CDH4, CDH8, CDK11B, CDK16, CDK18, CDK5RAP2, CDKN2A, CDYL, CELA2A, CELSR1, CEP120, CEP131, CEP192, CERS2, CERS6, CES2, CES4A, CFAP77, CFDP1, CHD6, CHLSN, CHST11, CHSY1, CIAO3, CIB4, CLASP1, CLASRP, CLBA1, CLCN1, CLCN7, CLEC16A, CLIP4, CLSTN1, CLUL1, CMIP, CMTM2, CNOT2, COA8, COL16A1, COL1A1, COL23A1, COL4A6, COL6A3, COL8A1, COL9A2, COQ8A, CORO1B, CORO1C, CORO2B, CPA5, CPNE2, CPSF3, CPZ, CREB5, CREM, CRYL1, CSNK1G2, CSPG4, CSRP1, CTDSP2, CTIF, CTSB, CTSH, CTTNBP2, CUX1, CUX2, CX3CR1, CXXC5, CYFIP1, CYGB, CYP1B1, CYP2R1, CYP3A43, CYP4F12, CYRIB, CYTH4, DAAM1, DAB1, DAB2, DAGLB, DAPK1, DAPK2, DAPK3, DAW1, DAZL, DCAF7, DCAF8, DCTN2, DDAH2, DDHD1, DDIT4L, DDX24, DDX31, DDX42, DDX60L, DEDD2, DENND2B, DENND3, DGAT2, DGCR2, DGKG, DGKI, DGKZ, DGLUCY, DHH, DHRS12, DHRS7, DHX16, DIAPH1, DIP2C, DIRAS3, DIS3L2, DISP1, DIXDC1, DLEU7, DLG2, DLGAP1, DLGAP4, DLX1, DMAC1, DMD, DMKN, DMPK, DMRTA2, DMTN, DNAAF9, DNAJC1, DNAJC5, DNAL4, DNM2, DNMBP, DNMT3A, DNTTIP1, DOCK2, DOK2, DPP6, DRICH1, DSE, DTNA, DTNB, DTNBP1, DTX1, DYNLT5, DZIP1L, EAF1, EBF1, EBF2, ECHDC3, ECRG4, EDAR, EEF2, EEPD1, EHD1, EHD4, EHF, EHMT1, EIF4G3, EIF4H, ELAVL2, ELFN1, ELMO1, ELOVL6, ELP4, EMC3, ENC1, ENG, ENO1, EPB41, EPB41L4A, EPHA2, EPHB1, EPN2, EPS15, EPS15L1, ERC2, ERCC2, ERGIC1, ERN1, ESYT2, ETV6, EVPL, EXD2, EXTL3, FAAP20, FAM13C, FAM161B, FAM163A, FAM167A, FAM178B, FAM193B, FAM53B, FAM89B, FANCA, FANCE, FARS2, FASTK, FAT4, FBXO46, FBXO6, FBXW11, FBXW4, FES, FGD3, FGD4, FGD6, FGF10, FGF13, FGF22, FGR, FHAD1, FHL1, FIG4, FLOT1, FMNL1, FNBP1, FNIP2, FOLR3, FOXK2, FOXN3, FRMD4A, FXYD1, FYB1, GABRA6, GALNT12, GALNT17, GALNT6, GAN, GARNL3, GARRE1, GAS7, GATA3, GBP5, GCH1, GCNT2, GEN1, GFRA1, GGT6, GGTA1, GIGYF1, GINM1, GIPC1, GJA1, GLB1, GLTP, GMDS, GNA12, GNAS, GNAT2, GNG7, GNGT2, GP1BB, GP6, GPAT4, GPC6, GPER1, GPR107, GPR12, GPR146, GPR162, GPR21, GPR68, GPX7, GRAMD1B, GRAMD4, GRB2, GREB1, GRHL3, GRID2, GRIN2A, GRINA, GRK2, GRK5, GRK6, GRM1, GRM8, GSE1, GSG1, GTF2IRD1, GTF3C1, GTPBP2, GUSB, HAPSTR1, HAUS8, HCK, HDAC4, HDAC5, HEG1, HEMGN, HERC1, HERC2, HEYL, HINT2, HIPK2, HIVEP3, HK2, HLA-DMB, HLA-DOA, HLA-F, HLF, HM13, HMBS, HMG20A, HMGCS2, HMGXB3, HNRNPUL1, HOGA1, HOMER3, HOXA3, HOXC10, HPCAL1, HPD, HPS4, HSD17B14, HSPBAP1, HTRA4, HTT, ICE2, ID3, IFFO1, IFNAR2, IGFBP2, IHH, IKBKB, IL10, IL10RA, IL12RB2, IL17RA, IL1R2, IL2RB, IL36G, IL4I1, INO80C, INPP4A, INPP5A, INPP5E, INPP5F, INPP5J, INPP5K, INTS14, INTS3, INTS8, IQCE, IQCF1, IQCN, IQSEC3, IRAG1, IRF2, ISL2, ITGA11, ITGAE, ITGAL, ITGAM, ITGB2, ITGB8, ITPK1, ITPKB, ITPRIP, ITSN1, JARID2, KALRN, KAT6B, KBTBD6, KCNA3, KCNQ1, KCNQ3, KDM4C, KDM5A, KIAA0753, KIAA0930, KIAA1755, KIF1C, KIFC1, KIRREL1, KIRREL3, KLF13, KLF7, KLHL14, KLHL21, KLHL29, KLHL40, KNSTRN, KRT4, KRT85, KRTAP1-1, KYAT3, LAMB1, LAMC3, LAP3, LARP1, LARS2, LAT, LAX1, LDLRAD4, LETM2, LHFPL2, LHX1, LIMA1, LIMD1, LIMK2, LIMS1, LIPC, LLGL1, LMF1, LMO1, LMO2, LMTK1, LPAR2, LPCAT2, LPP, LPXN, LRCH1, LRCH4, LRP5, LRRC20, LRRC27, LRRC28, LRRC3B, LRRC59, LRRK1, LRRN2, LSAMP, LSP1, LSS, LTB4R, LTBP4, LY6D, LY86, LYL1, LYN, LYPD4, LYSET, M1AP, MACROH2A1, MAD1L1, MADD, MALL, MAML3, MAN1B1, MANBA, MANSC1, MAP1S, MAP3K14, MAP3K3, MAP4K4, MAPK7, MAPKAPK2, MAPKBP1, MARF1, MAST3, MAST4, MATCAP1, MBNL2, MBP, MCC, MCFD2, MCTP1, ME3, MED10, MED13L, MED25, MED26, MED27, MEF2D, MEGF6, MEI1, METRNL, METTL13, MFN1, MFSD12, MGAT4A, MGLL, MGRN1, MGST2, MICAL2, MIDEAS, MIEF2, MINDY3, MINDY4, MIPEP, MISO1, MIX23, MLEC, MLLT1, MLLT3, MME, MPIG6B, MPPED1, MR1, MRC2, MREG, MRGPRF, MROH1, MRPL16, MRPL23, MRPS15, MTA3, MTHFSD, MTPN, MTX2, MUSK, MVB12A, MVB12B, MXD1, MXRA5, MYC, MYL5, MYLIP, MYLK, MYLK3, MYO10, MYO1C, MYO1E, MYO7B, MYO9B, NAA40, NAGPA, NAPA, NAPRT, NARS2, NAV1, NAV2, NCAPH, NCKIPSD, NCOR2, NDRG1, NDRG2, NDUFAF4, NECAP2, NEDD9, NEK6, NFE2, NFIA, NFIC, NFKB1, NFKBIE, NFKBIL1, NIBAN1, NIN, NLRC4, NME3, NOLC1, NOP9, NOTCH1, NOX5, NR1H3, NR4A2, NR5A2, NRG3, NRM, NRP1, NRROS, NRXN1, NRXN2, NRXN3, NSD2, NT5DC3, NTM, NUAK2, NUB1, NUBP1, NUMA1, NUMBL, NUP107, NUP210, NUP210L, NXF1, NXN, NYAP1, OCA2, OGFOD3, OLFML2A, OLFML3, OLR1, OR10X1, OR13A1, OSBP2, OSBPL3, OSBPL5, OSBPL9, OTULIN, P2RX1, P2RY6, PACS2, PACSIN2, PADI3, PAGR1, PAK4, PAN3, PANX2, PAPPA, PARP15, PASD1, PBRM1, PBX1, PCARE, PCCA, PCDH7, PCDHA7, PCDHB9, PCGF3, PCNT, PDCD2, PDE1C, PDE3B, PDE6B, PDE7B, PDGFA, PDGFD, PDLIM1, PDLIM2, PDLIM4, PDZD2, PEPD, PER2, PFDN1, PFKFB3, PFKFB4, PGLYRP4, PHACTR3, PHAF1, PHC2, PHKB, PHLDA3, PHYHIPL, PHYKPL, PI16, PID1, PIGG, PIGR, PIK3C2B, PIK3C2G, PIK3CD, PIK3R5, PIP4P1, PITPNM2, PKD1L3, PKD2L1, PKIB, PKN2, PLA2G6, PLA2G7, PLBD2, PLCG2, PLEC, PLEKHH3, PLEKHO1, PLIN1, PLPP1, PLSCR1, PLSCR4, PLXNA1, PLXNA2, PLXNB1, PLXNB2, PLXND1, PML, POC1A, POLR1A, POMGNT2, POP4, POPDC1, POR, PPARD, PPFIA1, PPM1F, PPP1R13L, PPP1R14C, PPP1R7, PPP2R3A, PPP2R5C, PPRC1, PRDM2, PREB, PREX1, PRKAB1, PRKACA, PRKAG2, PRKAR1B, PRKCA, PRKCZ, PRPF8, PRR11, PRR14, PRR23C, PRR5L, PRUNE2, PSMA1, PSMD1, PSMD4, PSTPIP1, PTBP2, PTEN, PTGFRN, PTK2, PTK2B, PTPRE, PTPRN2, PTPRS, PTTG1IP, PUS10, PWWP2B, PXN, PYGM, QTGAL, QTMAN, RAB11FIP1, RAB31, RAB32, RAB44, RAB5C, RABGAP1, RAC2, RAD51B, RAF1, RAI1, RALGPS1, RAPGEF1, RARA, RASA1, RASA3, RASAL1, RASGRF1, RASGRP1, RASGRP3, RASSF2, RASSF3, RASSF4, RASSF5, RB1, RBFOX3, RBM14-RBM4, RBM19, RBM33, RBM42, RCBTB1, RCC1, RCOR1, RDH10, RECQL5, RELL1, RELT, RETREG3, REXO1, RFC2, RGCC, RGS10, RGS12, RHBDF2, RHEX, RHOU, RIN3, RIPOR2, RNF175, RNF216, RNF34, RNF40, RNLS, ROBO2, ROS1, RPH3A, RPH3AL, RPIA, RPL36A, RPS6KA2, RPS6KA5, RPS8, RPTOR, RRP12, RSAD2, RSPO3, RTN4RL2, RUFY4, RUNX1, RXRA, RXRG, RYBP, S100A11, S100A6, SAMD4A, SAP30BP, SBF2, SBNO1, SCAND3, SCARF1, SCD, SCGB1A1, SCN11A, SCN3B, SCN8A, SCNN1A, SCPEP1, SCYL1, SDC3, SDF4, SDHA, SEC14L2, SEC16B, SEC23B, SECISBP2, SEL1L3, SELENOO, SELPLG, SEMA3C, SEMA4D, SEMA5B, SEMA6B, SENP7, SERINC5, SERPINA1, SERPINB2, SERPINC1, SERPINE2, SERPING1, SETD3, SETD7, SF1, SFI1, SFRP2, SFT2D3, SFXN5, SGCA, SGMS1, SH2D6, SH3GL1, SH3PXD2B, SH3TC1, SHB, SIL1, SIRT5, SKP2, SLC10A1, SLC11A2, SLC16A3, SLC16A5, SLC19A2, SLC19A3, SLC22A14, SLC23A2, SLC25A18, SLC25A20, SLC25A25, SLC25A35, SLC25A37, SLC25A45, SLC26A7, SLC27A5, SLC2A9, SLC33A2, SLC35E3, SLC35F6, SLC36A1, SLC37A2, SLC38A1, SLC38A10, SLC39A11, SLC39A4, SLC43A2, SLC47A1, SLC5A10, SLC61A1, SLC66A1, SLC6A15, SLC6A20, SLC7A14, SLC7A5, SLC7A6, SLC7A8, SLC9A1, SLC9A7, SLC9D1, SLCO6A1, SMAD3, SMARCC2, SMG6, SMIM3, SMOC2, SNAP47, SNTA1, SOCS1, SOCS6, SORBS1, SORBS2, SORCS2, SORL1, SOWAHA, SP140, SPAG9, SPATS2, SPATS2L, SPHK2, SPI1, SPIDR, SPRED2, SPZ1, SQSTM1, SRC, SRGAP1, SRP68, SRPK1, SRRM4, SRRT, SSH1, ST3GAL1, ST3GAL3, ST6GAL1, STARD13, STIM1, STIP1, STK24, STK38L, STN1, STOML1, STOML2, STON1-GTF2A1L, STX7, STXBP6, SUFU, SUGCT, SUGP2, SULT4A1, SVBP, SVIL, SYBU, SYK, SYNE1, SYNE2, SYNE4, SYNGAP1, SYT14, SYT2, SYT6, SYVN1, TAB2, TAF7L, TAPT1, TAS2R5, TATDN2, TAX1BP1, TBATA, TBC1D10A, TBC1D14, TBC1D16, TBC1D22A, TBC1D31, TBC1D4, TBC1D8, TBCD, TBX6, TCEA3, TCEAL6, TCF20, TCF7, TCIRG1, TCTN1, TDO2, TDRD5, TENM1, TENM2, TENM4, TFF3, TGFBI, TGFBR1, TGFBR3, TGM7, THBS1, TIAM1, TIMP2, TIPE3, TJP2, TKFC, TLN1, TLN2, TM2D3, TMC5, TMEM108, TMEM116, TMEM117, TMEM131L, TMEM208, TMEM273, TMEM43, TMEM74B, TMEM86A, TMEM91, TMIGD3, TNFAIP8, TNFRSF11B, TNFRSF1B, TNFRSF8, TNFSF4, TNIP1, TNIP2, TNN, TNNI2, TNR, TNRC18, TNRC6B, TNS1, TNS3, TOP1, TOP1MT, TOR1AIP2, TP53BP1, TP53BP2, TPCN1, TPCN2, TPP2, TRAF3, TRAK1, TRAPPC2L, TRAPPC3, TRAPPC9, TRIB1, TRIM29, TRIM65, TRIP10, TRPS1, TRPV3, TSC22D3, TSG101, TSLP, TSNARE1, TSPAN15, TSPEAR, TTC12, TTC19, TTC7B, TTYH3, TUBGCP2, TUBGCP6, TVP23C-CDRT4, TXLNB, TXN, TXNDC2, TXNRD2, TXNRD3, UAP1, UBA7, UBE2E2, UBE2H, UBE2J2, UBFD1, UBXN1, UGDH, UGT2B17, UHRF1, ULK1, ULK4, UNC5B, UNC79, UPP1, USP10, USP30, USP35, UVRAG, VAC14, VARS1, VASH2, VDR, VEZF1, VMP1, VPS45, VPS53, VSIR, VTCN1, VWA3B, VWA8, WDR18, WDR35, WDR64, WFDC10B, WFDC13, WNT2, WNT5B, WWOX, WWP2, XPC, XPO4, XPO6, XXYLT1, XYLT1, ZBTB16, ZBTB17, ZBTB20, ZBTB38, ZC3H4, ZCCHC14, ZCCHC24, ZCCHC7, ZDHHC17, ZFHX3, ZFP90, ZFP91, ZFPM1, ZMIZ1, ZMYND10, ZNF185, ZNF219, ZNF281, ZNF3, ZNF311, ZNF341, ZNF366, ZNF507, ZNF608, ZNF710, ZNF740, ZNF775, ZSCAN2, ZSWIM2, ZSWIM7

Column: REVISED_Supplementary_Table_2_light.xlsx-c_MSS_MSNS_5hmC-Gene
Genes (568): ABHD10, ABI1, ABR, ABTB2, ABTB3, ACOT7, ACSF3, ACTN1, ADAMTS15, ADGB, ADGRF5, ADHFE1, AFAP1L1, AFDN, AGAP1, AGBL4, AHNAK, AHRR, AJAP1, AK4, AKT1, AKT2, ALX4, AMPD2, ANKRD11, ANTXR1, ANXA4, AP2S1, APBA2, APBB2, APP, ARHGAP26, ARHGAP27, ARID3B, ARMC9, ARMCX1, ARMH1, AS3MT, ASIC3, ASPDH, ASPH, ASRGL1, ATAD3C, ATG9B, ATP11A, ATP13A2, ATP6V1B1, ATP8B1, ATPAF1, BACH2, BAG6, BCL2, BEGAIN, BEX3, BICC1, C10orf95, C12orf42, C16orf89, C9orf50, CACNA1C, CACNA2D3, CALML4, CAMK2A, CAMKK1, CAPS, CAPZB, CARMIL1, CASR, CATSPER2, CBFA2T2, CBFB, CCDC12, CCNI2, CCNY, CCR1, CCR2, CCR5, CD226, CD276, CDH12, CDH7, CDK16, CDK5R1, CDK5RAP1, CES2, CFAP54, CHAT, CHLSN, CHST11, CISD3, CITED1, CLASRP, CLEC3B, CLIP4, CLPB, CMIP, CNKSR2, CNKSR3, CNNM2, CNOT2, CNTNAP2, COCH, COL11A2, COL1A1, COL23A1, COL6A3, COMMD2, CORO2B, CORO7-PAM16, CPNE2, CPNE6, CPSF1, CR2, CREB5, CREM, CTDSP2, CTSB, CYP2R1, DAAM1, DAB2, DAW1, DCAF7, DENND1A, DHRS12, DHRS7, DHX40, DIAPH1, DIP2C, DIXDC1, DMRTA1, DMTN, DNAAF9, DNAH10, DNAH17, DNAI2, DNAJC1, DNAJC3, DNASE1, DNMBP, DOK2, DRC7, DTNB, DUS1L, DUSP2, EBF2, EBI3, ECE2, EEPD1, EGLN2, EHMT2, EIF4G3, ELFN1, EMC2, ENTR1, EPB41L1, EPB41L4A, EPC1, EPHB2, ERICH1, ESRRB, ESYT2, ETNK1, EXD3, EXT2, EYA4, FAM110A, FAM110B, FAM174B, FAM3D, FARP1, FBLN1, FBLN7, FBN1, FBXO31, FCHO1, FCN1, FGF1, FHAD1, FILIP1, FLI1, FLNB, FLRT2, FMNL1, FMOD, FOXK2, FOXN3, FUT6, FXYD2, FYB1, FYN, FZD4, GABRB3, GALK2, GAS7, GCHFR, GCNT2, GDF11, GDPD5, GFRA1, GHSR, GIGYF1, GNA12, GNAS, GNAT2, GNB1, GNG7, GPATCH1, GPR132, GPR146, GRAMD1B, GRAMD4, GRHL3, GRIN2D, GRK2, GSG1, GSG1L, GSTA3, HELT, HIPK2, HLA-DOA, HMBS, HRH1, HS6ST2, HTATIP2, HYPK, ICMT, IFI30, IFT172, IGF1R, IGF2R, IL1RAP, IL20RB, IL31RA, IL32, ILDR1, ILRUN, INPP4A, INTS8, IRF8, ITGA7, ITGAL, ITPKB, KCNA4, KCNAB2, KCNC2, KCNJ9, KCNQ1, KCTD15, KDM3B, KDM5A, KIF1C, KIRREL3, KLF6, KLHL11, KLHL14, KLHL29, KMT2C, KREMEN1, KRTAP1-1, KRTAP12-3, LAG3, LARP4B, LAT, LDLRAD4, LDOC1, LFNG, LGR5, LGR6, LRATD2, LRCH2, LRGUK, LRP5, LRRC27, LRRN2, LTB4R, LTO1, LYPD4, LYSET, MAD1L1, MAGIX, MAML1, MANBA, MAOB, MAP3K14, MAPKAP1, ME3, MED25, MED27, MEGF11, METRNL, MFAP5, MFSD12, MINDY3, MLEC, MLKL, MMP11, MPO, MPPE1, MPRIP, MRPS6, MSH6, MSI2, MTA3, MTMR10, MUC16, MUSK, MVB12A, MXD1, MYLK, MYO15A, MYO18A, MYOZ1, NADK, NAPA, NAV2, NCCRP1, NCOA3, NDRG2, NDST1, NEDD4, NEK6, NELFA, NEU1, NFIA, NFIC, NLRX1, NMI, NOL12, NR3C1, NRM, NRXN3, NT5DC3, NUAK2, NUBP1, NXPE2, OLA1, OR13A1, OSR1, P2RY6, PACS2, PAK5, PAPLN, PARD3, PARP9, PBX3, PCDHGA4, PCGF1, PCK2, PDCD6IP, PDE4D, PDE4DIP, PDLIM1, PDZD4, PELI2, PEMT, PFDN1, PGS1, PHACTR3, PHC2, PHF20, PHGR1, PIEZO1, PIGG, PIGQ, PIGR, PITPNM2, PITPNM3, PLD5, PLIN3, PLPP1, PLSCR4, PLXNB2, POLR1A, POLR1D, PON2, PPT1, PRKACA, PRKAG2, PRKAR1B, PRKCA, PRKCB, PRKCH, PRPF31, PRR14, PRSS36, PSD3, PTBP2, PTPN18, PTPRM, PTPRN2, PUS10, PWP2, PYGM, QTGAL, RAB11FIP3, RAB27A, RAB5C, RARA, RARB, RASA3, RASGRP3, RASSF2, RAVER2, RBFOX2, RBFOX3, RBM14-RBM4, RCC2, RCCD1, RCOR1, REEP3, REEP6, RFLNB, RGS12, RHBDF2, RHOQ, RIMBP2, RIN3, RIPOR2, RLBP1, RNASEH2B, RNF130, RNF175, ROBO1, ROBO2, ROR1, RORB, RPA3, RPS6KA1, RPS6KA3, RPS6KL1, RRP12, RTN4RL2, RUNX1, RXRA, SAMD4A, SCGB1D1, SCGB3A1, SCNN1A, SCPEP1, SCYL1, SDF4, SDHC, SERP2, SERPINB2, SESTD1, SETBP1, SHANK2, SHB, SIL1, SLC10A1, SLC18A1, SLC25A10, SLC30A8, SLC37A3, SLC38A10, SLC39A11, SLC7A5, SLC9A7, SLCO4A1, SMAD6, SMAD7, SMARCA2, SMG6, SMYD3, SND1, SNED1, SOCS6, SORCS2, SP9, SPRED2, SPTSSB, SRRM4, SSBP4, ST3GAL1, ST3GAL5, STARD13, STARD3NL, STK10, STOML2, STRAP, STX1B, STX7, STXBP5L, STXBP6, SUFU, SUSD6, SYNE1, SYNPR, TAB1, TBC1D16, TBC1D22A, TBC1D24, TBC1D8B, TBX6, TCEAL5, TCF21, TCF7, TENM4, TGFB1, TIGD3, TM4SF5, TMBIM1, TMEM131L, TMEM132D, TMEM209, TMEM51, TMEM9B, TNFAIP8, TNFRSF1B, TNFRSF9, TNNI2, TNRC6B, TNS1, TNXB, TP73, TPP2, TPST1, TRAF3IP3, TRAK1, TRAK2, TRAPPC11, TRIB1, TRIM10, TRIM6, TRIM71, TRIO, TRNT1, TRPM8, TRPS1, TRPV4, TRPV6, TSPAN13, TSPAN9, TTC9, TTLL12, TUBA4B, TUBB, TUBGCP2, TXLNB, UFSP2, USP2, USP22, USP4, VARS1, VDR, VMA21, VPS13B, VPS41, VSNL1, WDR18, WHRN, WIF1, XYLT1, ZBTB17, ZBTB33, ZBTB38, ZFHX3, ZIC4, ZMIZ1, ZNF3, ZNF311, ZNF335, ZNF354A, ZNF696, ZNF76, ZNF77, ZNF83, ZSWIM4
